Paper: PMC3164998
Gene lists read by software from the paper's tables and supplementary files (Rummagene). Names were converted to human gene symbols, whatever the organism studied; row order is not kept.

Column: v1.xml-Table_1-Unnamed_0
Genes (5): SDHD, BCR, SDHB, VHL, NF1
